Paper: PMC10786948 (part 4 of 4)
Gene lists read by software from the paper's tables and supplementary files (Rummagene). Names were converted to human gene symbols, whatever the organism studied; row order is not kept.

Column: 41467_2023_40408_MOESM4_ESM.xlsx-9-Unnamed_36
Caption: RNA sequencing of HEI-193 cells ± radiotherapy (n = 3 independent cultures) (Supplementary Data **6**)  Supplementary Data 1-11
Genes (1857): AARS1, AARSD1, ABCA5, ABCB10, ABCC4, ABCD1, ABCD3, ABCD4, ABHD17C, ABHD18, ABHD4, ABHD5, ABTB1, ACAA2, ACAD11, ACADS, ACAP3, ACO1, ACP6, ACSS2, ACTMAP, ACTR1B, ACTR3B, ACTR5, ACVR2B, ACY1, ADAM10, ADAMTSL5, ADAT1, ADCK2, ADCK5, ADCY6, ADCY9, ADGRB2, ADGRG6, ADIRF, ADORA2B, ADRA1B, ADRB2, AEN, AFDN, AGA, AGAP9, AGBL3, AGBL5, AGL, AGO1, AGO3, AGO4, AGPAT4, AGTPBP1, AIF1L, AIFM2, AJUBA, AK4, AK5, AK9, AKAP13, AKAP17A, AKNA, AKTIP, ALDH18A1, ALDH2, ALDH3B1, ALDOA, ALG10B, ALG2, ALG9, ALS2, ALS2CL, AMACR, AMBRA1, AMH, AMN1, AMOTL2, ANAPC10, ANAPC5, ANGPTL4, ANKHD1, ANKLE1, ANKMY1, ANKRA2, ANKRD1, ANKRD13C, ANKRD16, ANKRD36, ANKRD36C, ANKRD52, ANKS6, ANO10, ANO8, ANTXR2, ANXA1, ANXA4, AP3S2, AP4B1, AP4E1, AP5S1, APAF1, APBB2, APIP, APOBEC3B, APOL6, APOLD1, APOOL, AR, ARAP2, ARB2A, AREG, ARFGAP1, ARFIP2, ARHGAP21, ARHGAP26, ARHGAP32, ARHGAP45, ARHGEF1, ARHGEF10L, ARHGEF3, ARHGEF40, ARID1B, ARL10, ARL15, ARL16, ARMC1, ARMC8, ARMC9, ARMCX4, ARRB1, ARRB2, ARRDC2, ARRDC3, ARSA, ARSB, ARSD, ARV1, ASAH2B, ASB3, ATG16L2, ATG4A, ATG4C, ATG7, ATOH8, ATP13A1, ATP13A2, ATP7A, ATP8B3, ATRN, ATXN1L, ATXN7L3, ATXN7L3B, AVEN, B3GNT5, B4GALNT1, B4GALNT4, B4GALT1, B4GAT1, BACH1, BAG1, BAHD1, BAZ2A, BAZ2B, BBC3, BBS10, BCAM, BCAR1, BCAS3, BCDIN3D, BCKDHA, BCL10, BCL2L11, BCL2L13, BCL2L2, BCL6, BEX2, BEX4, BHLHE41, BIN3, BIRC2, BKGD, BLM, BMP1, BMP4, BMPR1B, BOK, BOLA1, BOLA2B, BORA, BORCS6, BPGM, BRD8, BRF2, BRME1, BRMS1L, BRPF1, BRPF3, BTBD3, BTN2A1, BTN2A2, BTN3A2, C12orf76, C17orf58, C17orf75, C18orf21, C19orf33, C1QL1, C1QTNF1, C1QTNF6, C1R, C2CD2, C2CD5, C2orf76, C3orf38, C4orf33, C5orf22, C6orf132, C8orf58, CA5B, CABLES1, CALB2, CALCOCO1, CALHM6, CAMK1, CAPN15, CARD6, CARF, CARNMT1, CARS2, CASD1, CASP8, CBLB, CBX4, CBX7, CCAR2, CCDC102A, CCDC117, CCDC122, CCDC126, CCDC134, CCDC138, CCDC15, CCDC174, CCDC18, CCDC68, CCDC85C, CCDC9, CCDC91, CCHCR1, CCN3, CCNE2, CCNG1, CCNG2, CCNL2, CCNT2, CD302, CD40, CD58, CD82, CDADC1, CDAN1, CDC25A, CDH24, CDH4, CDIN1, CDK5RAP1, CDK8, CDKN1A, CDKN1B, CDR2, CDS2, CENPC, CENPL, CENPP, CENPU, CEP120, CEP152, CEP162, CEP19, CEP295, CEP72, CEP95, CERS4, CERS5, CFAP263, CFAP418, CFB, CHCHD4, CHCHD6, CHD2, CHD3, CHD9, CHFR, CHKB, CHMP2B, CHMP7, CHST10, CHST12, CHST2, CIC, CIRSR, CIT, CLASP1, CLCF1, CLCN4, CLDND2, CLEC16A, CLIC2, CLMB, CLN6, CLP1, CLTCL1, CMTM7, CNEP1R1, CNKSR3, CNNM2, CNOT2, CNOT8, CNPPD1, CNTROB, COA6, COA7, COG4, COG5, COL16A1, COL1A1, COL27A1, COL3A1, COL5A1, COL5A2, COL8A2, COMMD10, COMMD8, COMTD1, COPB1, COPS5, COPS7B, COQ10A, COQ4, COQ5, COX10, COX11, CPA3, CPLANE1, CPM, CPS1, CPSF7, CPVL, CRAMP1, CREBRF, CRIP2, CRKL, CROT, CRTC2, CRY1, CRYBB2, CRYBG3, CRYZ, CRYZL1, CSNK1G1, CSNK1G3, CSPG4, CSRNP2, CSTPP1, CTBP1, CTDP1, CTIF, CTNNBL1, CTSC, CTSO, CUL9, CXCL1, CXCL8, CYB5D2, CYB5R5, CYP1B1, CYP27C1, CYP4V2, CYREN, CYTH1, CYTH2, CYTH3, DAG1, DAZAP2, DBR1, DBT, DCAF12, DCAF17, DCAKD, DCLRE1A, DCLRE1B, DCLRE1C, DCP1B, DCTN5, DDI2, DDR2, DDX23, DDX28, DDX39A, DEDD, DEDD2, DENND3, DEPDC1B, DGAT2, DGKA, DGKQ, DHTKD1, DHX29, DHX35, DIAPH1, DIP2B, DIPK1A, DKK1, DLG3, DLG4, DMAC2, DMC1, DMPK, DMXL1, DMXL2, DNAH14, DNAJB9, DNAJC16, DNAJC18, DNLZ, DOCK11, DOCK5, DOK3, DOK4, DOLPP1, DOP1B, DPP8, DPY19L2, DRC4, DROSHA, DSC3, DSE, DSTYK, DTX2, DTX3L, DUS3L, DUSP14, DUSP28, DUSP5, DXO, DYSF, DZIP1L, EARS2, EEF1AKMT3, EEF1AKMT4, EEF2K, EEIG2, EFEMP1, EGLN2, EID2B, EIF1B, EIF2B4, EIF2D, EIF3C, EIF4EBP1, EIF4EBP3, EIF5A2, ELL2, ELMO2, ELOVL7, ELP1, ELP6, EML1, EML4, ENGASE, ENO2, ENO3, ENTPD4, EPB41, EPM2A, EPM2AIP1, ERC1, ERCC5, ERCC8, ERF, ERRFI1, ERV3-1, ESYT1, ETNK1, ETS2, ETV1, ETV6, EVC2, EVI2A, EVI5L, EXD3, EXOC6B, EXOC8, EXTL3, EYA4, F12, F3, FAHD2B, FAM117A, FAM131A, FAM135A, FAM168A, FAM185A, FAM219A, FAM219B, FAM241B, FAM43B, FAM76A, FANCC, FANCF, FANCG, FANCM, FAP, FARP1, FARP2, FARS2, FAXC, FBXL12, FBXL17, FBXL20, FBXL7, FBXL8, FBXO30, FBXO31, FBXO32, FBXO4, FBXO43, FBXO46, FBXO48, FBXW7, FBXW8, FCHSD1, FCHSD2, FCMR, FCSK, FEM1A, FEM1C, FERRY3, FGD4, FGD6, FGF1, FHIP1A, FHL1, FHOD3, FILIP1L, FKBP3, FKBP7, FKBPL, FLI1, FLRT2, FLVCR1, FLYWCH1, FNIP2, FOXG1, FOXJ2, FOXL1, FOXRED2, FPGT, FRA10AC1, FRYL, FSBP, FSD1L, FSTL1, FSTL3, FUT4, FUT8, FUZ, FXR2, FYCO1, FYN, FZD5, FZD7, GABPA, GABPB1, GABPB2, GADD45A, GALK2, GALNT10, GALNT4, GAN, GANC, GARRE1, GAS2L3, GATB, GCLC, GCN1, GDI1, GEMIN4, GFOD1, GGA3, GGH, GHDC, GID4, GID8, GIN1, GK, GLB1L2, GLI2, GLI4, GLIS2, GLMN, GLRX3, GMEB2, GNB5, GNPDA1, GOLGA8B, GOLPH3L, GON4L, GORAB, GPALPP1, GPAT3, GPAT4, GPATCH11, GPATCH8, GPC1, GPC6, GPCPD1, GPD1L, GPNMB, GPR153, GPR161, GPR39, GPR63, GPRC5B, GRAMD2B, GRB10, GRK4, GRPEL2, GSN, GSTO1, GTPBP1, GTPBP2, GTPBP8, GZF1, H1-0, H1-4, H1-5, H2AC25, H2BC15, H3C8, H6PD, HACD2, HACE1, HARS1, HAUS7, HCN2, HDAC11, HDAC4, HDAC7, HDGFL3, HDHD3, HEATR5B, HECA, HECTD2, HECTD3, HELQ, HERPUD2, HEXIM1, HGS, HIBCH, HINFP, HINT3, HIVEP3, HJURP, HLTF, HLX, HMGCL, HMGCS1, HMOX1, HMX2, HPDL, HPF1, HPS4, HS6ST2, HSBP1L1, HSD17B4, HSD17B7, HSD3B7, HSF2BP, HSF4, HSPA2, HTRA1, HYAL3, HYLS1, ICAM1, ICAM5, ID1, IDH3A, IER5L, IFFO1, IFI27L1, IFI35, IFIT3, IFITM10, IFT172, IFT80, IGF2BP1, IGF2R, IGFBP4, IL1R1, IL4R, IMPA1, INA, INAFM2, ING2, INO80B, INO80D, INPP4B, INPP5K, INSIG1, INTS15, INTS4, INTS5, IPPK, IQCB1, IQCE, IQSEC1, IQSEC2, IRAK2, IRAK3, IRF7, IRGQ, ISG20, ITGA1, ITGB4, ITPKA, ITPR2, ITPRIPL2, JADE3, JAM2, JOSD1, JPH2, KANSL1L, KAT2A, KAT8, KATNIP, KAZALD1, KBTBD2, KCNAB2, KCNMA1, KCNQ5, KCTD1, KCTD13, KCTD18, KCTD3, KCTD5, KDM3A, KDM4B, KDM6A, KDM6B, KIAA1671, KIDINS220, KIF16B, KIF18B, KIF20B, KIF3A, KIF3C, KIF9, KIFAP3, KIFC1, KIRREL1, KIZ, KLC4, KLF11, KLF16, KLF3, KLF4, KLF5, KLF9, KLHDC10, KLHDC3, KLHL2, KLHL22, KLHL26, KLHL36, KMT2D, KNL1, KNTC1, KPNA5, KRABD3, KRT80, KYAT1, KYAT3, LACTB2, LAMA3, LAMB3, LANCL2, LARP4B, LAT, LCAT, LDAH, LEMD3, LEPR, LFNG, LGR4, LHFPL2, LHPP, LIAT1, LIG4, LIMK2, LIN37, LIN52, LIN9, LIPT1, LMBRD1, LMLN, LOC102724023, LONP2, LPCAT1, LPCAT4, LPGAT1, LRCH3, LRIG1, LRIG2, LRP1, LRP6, LRRC14, LRRC2, LRRC20, LRRC34, LRRC37A3, LRRC57, LRRC61, LRRC75A, LRRC8B, LRRC8C, LRRC8D, LRRIQ3, LRSAM1, LTA4H, LTB4R, LTN1, LTO1, LYSMD2, LZTFL1, MACIR, MACROD1, MAD2L1, MADD, MAFF, MAFK, MAGI2, MAMLD1, MAN2B1, MAN2B2, MANEAL, MANSC1, MAP1A, MAP2K5, MAP3K1, MAP3K14, MAP3K2, MAP3K6, MAP3K9, MAP4K3, MAP9, MAPK3, MAPK8IP3, MAPRE2, MARCHF1, MARF1, MAST2, MATN4, MB21D2, MBD5, MBOAT1, MBOAT2, MCAM, MCOLN3, MCPH1, MCU, MDK, ME3, MED13, MED17, MED24, MED25, MEF2A, MEF2B, MEGF9, MEIS2, MEIS3, MEMO1, METTL15, METTL17, METTL18, METTL21A, METTL22, METTL3, METTL4, METTL6, MEX3A, MFGE8, MFSD2A, MFSD8, MGAT5B, MIA2, MIER1, MIER2, MISFA, MKNK1, MLF1, MLLT1, MLLT10, MLYCD, MMD, MMGT1, MMP1, MMS19, MMS22L, MNT, MOB1B, MOB3C, MOCS1, MOK, MON1B, MORN1, MPHOSPH9, MPI, MPND, MPP1, MPST, MRC2, MRI1, MRM1, MRNIP, MRPS26, MRPS27, MRPS9, MSH5, MSI2, MSLN, MT1A, MTA2, MTHFS, MTMR3, MTMR4, MTMR9, MTPAP, MTX3, MXI1, MXRA8, MYBBP1A, MYBL1, MYC, MYO5A, MYPOP, N4BP2L1, NAA16, NAB1, NAB2, NADSYN1, NAIP, NAP1L5, NAT14, NAV3, NAXD, NBEAL2, NBL1, NBPF14, NBPF15, NBPF26, NCAPH, NCAPH2, NCBP3, NCOA2, NCR3LG1, NCSTN, NDE1, NDEL1, NDST1, NDUFAF1, NECAP1, NEGR1, NEK11, NEU3, NEURL1B, NFASC, NFAT5, NFE2L1, NFIA, NFKBID, NFKBIE, NFXL1, NGLY1, NID1, NINL, NIPSNAP1, NISCH, NKIRAS1, NKIRAS2, NKTR, NKX2-8, NKX3-1, NLGN2, NLRC5, NMB, NOC3L, NOC4L, NOP16, NOTUM, NPEPL1, NPIPA1, NPIPB15, NPIPB5, NPRL2, NPTX2, NR1D1, NR2C1, NR2C2, NRDE2, NRIP1, NRIP3, NRM, NSDHL, NSL1, NSUN6, NTAQ1, NTNG2, NTPCR, NUDCD3, NUDT2, NUFIP1, NUMBL, NUP210, NUP85, NXPH4, NXT2, OAF, OGDH, OGT, OIP5, OLFML2B, ORAI3, ORC1, OSBPL2, OSBPL3, OSBPL9, OSGEP, OSGEPL1, OSMR, OTUD3, OTUD5, OXA1L, P2RX5, P4HA3, P4HTM, PANK1, PANK3, PARD3B, PARD6A, PARP10, PARP11, PARP3, PARP6, PARP9, PBX1, PBX4, PBXIP1, PCBP4, PCED1A, PCF11, PCNX2, PCTP, PDCD1LG2, PDCD2L, PDCL, PDE7A, PDE8A, PDGFB, PDGFRB, PDHB, PDHX, PDK1, PDZD2, PEAK1, PELO, PES1, PEX26, PEX39, PFKFB2, PFKFB3, PGAP1, PGAP2, PGGHG, PGGT1B, PHF1, PHF10, PHF11, PHF2, PHF8, PHGDH, PHIP, PHKG1, PHTF1, PIAS4, PIEZO1, PIGB, PIGM, PIGQ, PIGV, PIK3C3, PIK3CB, PIK3CD, PIK3R1, PIK3R3, PILRB, PIM3, PIP4K2B, PIP5K1A, PIP5K1C, PIR, PJA1, PKD2, PKNOX1, PLCD3, PLCG1, PLCL2, PLEKHA1, PLEKHA6, PLEKHF2, PLEKHG4, PLEKHH2, PLEKHM2, PLEKHM3, PLEKHO2, PLK1, PLK4, PLPP3, PLPP5, PLS1, PLXNA3, PMS2, POC1A, POC1B, POFUT4, POLD1, POLE, POLH, POLK, POLM, POLN, POLR2J2, POLR3C, PORCN, POT1, POU2F1, PPARD, PPARG, PPIE, PPIL2, PPM1K, PPOX, PPP1R15A, PPP1R3C, PPP1R3E, PPP2R5B, PPP4R1, PPP6R2, PRDM2, PRDM4, PRDM5, PREB, PRELID3A, PRKAB2, PRKAR1B, PRKCD, PRKCE, PRKX, PRMT6, PRMT7, PROB1, PRPF40B, PRR14, PRR16, PRR22, PRRG1, PRRT1, PRRT3, PSMD5, PSORS1C1, PTBP2, PTGER2, PTPDC1, PTPN21, PTPN22, PTPN9, PTPRA, PTPRJ, PTPRM, PUS10, PUS3, PXMP4, PYROXD2, QPCT, QPRT, QRICH1, QRSL1, QSOX2, QTGAL, R3HCC1L, R3HDM2, RAB11FIP2, RAB11FIP3, RAB11FIP5, RAB23, RAB24, RAB2B, RAB30, RAB3IL1, RAB3IP, RAB5B, RABEP2, RABGGTA, RAD51, RAD54L2, RADX, RALGAPA1, RALGPS2, RANBP10, RASEF, RASIP1, RASSF8, RBBP9, RBCK1, RBL2, RBM41, RBM43, RBM45, RBMXL1, RCBTB2, RCL1, RCOR1, RDH10, RDH13, RECK, RELB, RELCH, RELL2, RETREG1, REV3L, RFC3, RFFL, RFLNA, RFNG, RFWD3, RFX7, RGL1, RGS4, RGS7, RHBDD1, RHBDD3, RHEBL1, RHOBTB2, RHPN1, RHPN2, RIC8B, RIGI, RIMKLB, RIN2, RIN3, RIOK2, RIPK1, RLIG1, RMC1, RNF123, RNF149, RNF157, RNF166, RNF208, RNF24, RNLS, RNPC3, ROR1, RPAIN, RPAP1, RPAP2, RPP25, RPP25L, RPP40, RPS6KA5, RPTOR, RREB1, RRM2B, RRP1, RRS1, RSBN1, RSRP1, RTKN2, RTL10, RTTN, RUFY2, RUMY3, RUNX2, S1PR3, SACK1H, SACM1L, SAFB, SAMD9L, SAMTOR, SAP25, SAP30L, SAR1B, SARM1, SARS2, SASH1, SASS6, SATB1, SBNO2, SCAPER, SCCPDH, SCD5, SCFD2, SCHIP1, SCMH1, SCML2, SCN5A, SCRIB, SCX, SCYL3, SDC3, SEC22A, SEC24B, SEC31B, SEC61A2, SELENON, SEMA4F, SENP7, SEPSECS, SEPTIN8, SERGEF, SERINC1, SERINC5, SERPINB1, SERPINE2, SERTAD4, SESTD1, SETD1A, SETD5, SETD6, SETDB1, SEZ6L2, SF3B2, SFI1, SFT2D2, SFXN2, SFXN5, SGCE, SGF29, SGK3, SGMS1, SGO1, SGPL1, SH3BP2, SH3GL1, SH3YL1, SHB, SHC2, SHISAL1, SHMT1, SHOC2, SHOX2, SHROOM1, SHROOM3, SIAE, SIGIRR, SIK2, SIPA1L3, SIRAL2, SIRT1, SIX1, SKA3, SKI, SKP2, SLC12A5, SLC12A6, SLC12A9, SLC16A4, SLC17A9, SLC19A2, SLC1A4, SLC20A2, SLC23A2, SLC25A25, SLC25A29, SLC25A40, SLC25A53, SLC27A1, SLC2A3, SLC2A6, SLC30A7, SLC30A9, SLC35A3, SLC35C1, SLC35D4, SLC39A11, SLC39A14, SLC39A9, SLC41A2, SLC44A3, SLC45A3, SLC48A1, SLC4A11, SLC60A2, SLC67A2, SLC6A9, SLC7A11, SLFN5, SLITRK5, SLMAP, SMAD1, SMAD7, SMARCA2, SMCO4, SMG6, SMN1, SMPD4, SMYD5, SNAI1, SNAP29, SNCA, SNCG, SNRNP200, SNRNP27, SNX25, SNX29, SNX7, SNX8, SOCS6, SOD2, SORD, SOWAHC, SOX9, SP4, SPA17, SPACA6, SPAST, SPATA20, SPATA24, SPHK2, SPIDR, SPIN1, SPINT2, SPIRE2, SPOCK1, SPOUT1, SPPL2B, SPRED2, SPSB3, SPTLC3, SQSTM1, SRC, SREBF2, SRGAP2B, SRPX, SRPX2, SRXN1, SSC5D, SSH1, ST3GAL1, ST3GAL6, STARD10, STARD3, STARD4, STARD7, STARD8, STEAP2, STIMATE, STING1, STK11IP, STK16, STK32C, STK38L, STMN3, STON1, STRADA, STX18, STX1A, STX1B, STXBP4, STXBP5, SUN1, SUPT20H, SUPV3L1, SURF1, SV2A, SYBU, SYNE1, SYNJ1, SYNM, SYNPO, SYT1, SYTL4, SYVN1, TAF12, TAF5L, TAF9B, TAGLN, TALDO1, TANC2, TAOK3, TAPT1, TARBP1, TBC1D2B, TBC1D31, TBC1D5, TBCCD1, TBCD, TBKBP1, TCAF1, TCEAL7, TCF4, TDG, TDRP, TECPR1, TECPR2, TENT5B, TET2, TET3, TEX9, TFAP4, TFB2M, TFCP2, TFPI, TFPT, TFR2, TGFBI, TGFBR3, TGFBR3L, TGFBRAP1, THAP3, THBD, THBS2, THG1L, THOC5, THRA, THSD4, TIA1, TIAM1, TICAM1, TIGD2, TIGD6, TIGD7, TIMM10B, TIMP3, TIPIN, TK2, TKFC, TLCD3A, TLNRD1, TLR4, TM2D3, TM9SF1, TMCC3, TMEFF2, TMEM101, TMEM116, TMEM123, TMEM127, TMEM129, TMEM132A, TMEM171, TMEM175, TMEM177, TMEM185A, TMEM187, TMEM209, TMEM222, TMEM238, TMEM254, TMEM255B, TMEM265, TMEM53, TMEM60, TMEM67, TMEM79, TMEM80, TMEM94, TMT1A, TMTC4, TMX3, TNFAIP8, TNFRSF10D, TNFRSF11A, TNFRSF1B, TNFSF9, TNK2, TNS2, TOM1, TOM1L2, TOP6BL, TOR1AIP2, TOR1B, TOR2A, TP53I11, TP53I3, TP53INP2, TPBG, TPCN2, TPRKB, TRABD, TRAF6, TRAIP, TRAM2, TRAPPC2, TRAPPC2B, TRAPPC6A, TRAPPC9, TRDMT1, TRIB2, TRIB3, TRIM21, TRIM22, TRIM23, TRIM3, TRIM34, TRIM6, TRIM61, TRIM66, TRIM68, TRIM69, TRIT1, TRMT10C, TRMT11, TRMT13, TRMT61B, TRPT1, TRRAP, TSC22D1, TSNAX, TSPAN6, TST, TSTD2, TTBK2, TTC27, TTC38, TTC5, TTLL7, TTYH3, TUBE1, TUBG2, TUFT1, TVP23C, TWNK, TXNIP, TYRO3, TYSND1, TYW1B, U2AF1, UBA5, UBA6, UBA7, UBAC1, UBAC2, UBALD1, UBAP1, UBOX5, UBR4, UBR5, UBXN11, UGGT1, UGGT2, UGT8, UHMK1, ULK1, UNG, USF1, USP11, USP15, USP31, USP51, USP6NL, UST, UTP25, UTP3, UVSSA, VAMP1, VAV2, VCF2, VCPKMT, VIRMA, VPS13D, VPS36, VPS45, VPS52, VPS54, VPS8, VSIG10, VSIG10L, VXN, WASF3, WASHC2A, WASL, WBP1L, WDCP, WDFY1, WDHD1, WDR19, WDR20, WDR24, WDR44, WDR53, WDR59, WDR73, WDR75, WDSUB1, WDTC1, WHR1, WHRN, WIZ, WLS, WNK4, WRAP53, WRAP73, WTIP, WWP2, XAF1, XPO4, XPOT, XRCC2, XRCC3, XRRA1, XYLT2, YJU2, YOD1, YTHDF1, YTHDF3, ZBED1, ZBTB20, ZBTB24, ZBTB25, ZBTB47, ZBTB5, ZC3H12A, ZC3H12C, ZC3H14, ZC3HAV1, ZCCHC24, ZCCHC4, ZCCHC7, ZCWPW1, ZDHHC13, ZDHHC16, ZDHHC4, ZER1, ZFP1, ZFP28, ZFP30, ZFP37, ZFP42, ZFP62, ZFPM1, ZFTA, ZFYVE1, ZGRF1, ZIK1, ZKSCAN5, ZMAT1, ZMAT3, ZMAT5, ZNF100, ZNF107, ZNF117, ZNF124, ZNF138, ZNF16, ZNF175, ZNF180, ZNF184, ZNF200, ZNF211, ZNF213, ZNF25, ZNF266, ZNF267, ZNF273, ZNF276, ZNF280D, ZNF319, ZNF329, ZNF331, ZNF345, ZNF346, ZNF347, ZNF382, ZNF384, ZNF385A, ZNF395, ZNF419, ZNF429, ZNF462, ZNF468, ZNF471, ZNF473, ZNF484, ZNF503, ZNF506, ZNF512B, ZNF528, ZNF543, ZNF547, ZNF549, ZNF551, ZNF552, ZNF558, ZNF559, ZNF564, ZNF568, ZNF57, ZNF585A, ZNF585B, ZNF605, ZNF606, ZNF608, ZNF616, ZNF629, ZNF653, ZNF66, ZNF664, ZNF670, ZNF672, ZNF680, ZNF682, ZNF684, ZNF689, ZNF696, ZNF700, ZNF708, ZNF721, ZNF738, ZNF749, ZNF761, ZNF766, ZNF770, ZNF776, ZNF782, ZNF785, ZNF793, ZNF800, ZNF816, ZNF829, ZNF830, ZNF837, ZNF84, ZNF846, ZNF879, ZNF880, ZNF92, ZNG1F, ZNRF3, ZSCAN20, ZSCAN22, ZSCAN25, ZSCAN29, ZSCAN30, ZSCAN32, ZSWIM9, ZW10, ZZEF1

Column: 41467_2023_40408_MOESM4_ESM.xlsx-11-Supplementary_Data_11_QPCR_primer_and_sgRNA_protospacer_sequences
Caption: RNA sequencing of HEI-193 cells ± radiotherapy (n = 3 independent cultures) (Supplementary Data **6**)  Supplementary Data 1-11
Genes (15): APOA1, APOD, APOE, EGR1, EGR2, GAPDH, GLI1, JUN, KDM1A, KDM5C, MPZ, NF2, PTPRG, SOX10, SOX6
